Paper: PMC8560713
Gene lists read by software from the paper's tables and supplementary files (Rummagene). Names were converted to human gene symbols, whatever the organism studied; row order is not kept.

Column: Table5.DOCX-0-Gene
Caption: Click here for additional data file
Genes (17): NTPCR, TMEM51, TRAPPC8, GARIN2, ATP2A3, MRPL33, GOLGA8M, KDM5A, CHEK2, RAMP1, SEC14L2, EMCN, BORCS7, TTC39C, MORF4L2, IMMP1L, LDB1

Column: Table10.XLSX-SFexp-id; Table11.XLSX-LUAD-SFgene-univariateCox-gene
Caption: Click here for additional data file
Genes (393): PRMT5, HNRNPA2B1, RBM8A, JUP, TRIR, INTS6L, EIF2S2, HNRNPL, MBNL2, NKAP, ZC3HAV1, MBNL3, SNW1, RBM4B, SNRPG, CWC25, RNF213, SRRM2, SNRPC, RBMS1, RBM25, PLRG1, HSPA1B, ESS2, SEC31B, DDX5, HNRNPAB, WBP4, SRRM1, LSM10, PRP4K, SRSF6, HNRNPH2, DHX8, SNRNP200, KHDRBS3, LUC7L3, TTC14, PPIL3, SLU7, RBM26, DHX40, PPIH, ACIN1, CLK3, TAF15, THOC3, BUB3, XAB2, TOP1MT, PSEN1, CACTIN, BUD31, RBFOX2, SNRNP48, CELF4, SRPK3, KHSRP, CCAR1, BUD13, SNRNP40, RNPC3, SNRPD3, CELF1, SF3B4, ZNF207, BAG2, RBM15B, PPIE, CSN3, RALYL, INTS5, CLK1, CLASRP, PRPF38A, U2SURP, PCBP1, ZMYM3, RAVER2, FAM50A, PTBP1, HNRNPA1, CELF6, SRSF2, RNF113A, LSM2, PRPF40B, LSM5, SDE2, SFPQ, CELF3, CELF2, WDR77, AGGF1, ISY1, DDX18, SNIP1, PRPF38B, RNPS1, DHX16, SNRPB2, DDX46, RBM7, DDX17, RBM14, RBM23, FMR1, PNN, PRPF39, NUMA1, PTBP3, FRG1, HNRNPH1, PPP1CA, RBM4, DDX20, HNRNPC, CFAP20, PABPC1, PRCC, CDK10, PDCD7, RBM27, HNRNPUL1, ZCCHC8, FAM32A, TOE1, SNRNP27, CLNS1A, DDX42, SNRPD1, ELAVL3, SRSF12, DNAJC6, INTS3, DDX3X, SF3B3, SYF2, TCERG1, NOVA2, DDX1, SNRPN, RBM5, PPM1G, HNRNPUL2, FUBP3, DHX34, YJU2, ZC3H13, SF3A3, C9orf78, CTNNBL1, SSB, U2AF1, MSI1, SNU13, TOPORS, STEEP1, RBM15, PRPF18, DDX50, CHERP, THOC7, THOC2, SNRPF, PUF60, HNRNPF, YBX1, ELAVL2, CWC22, CLK2, TNPO1, PRPF6, IGF2BP3, CWC27, RBMX2, U2AF2, HNRNPDL, EFTUD2, DHX36, RBBP6, DHX57, CDK12, SRSF11, DHX38, SRSF8, HNRNPD, LENG1, THOC6, RAVER1, THRAP3, ZC3H11A, ZBTB35, SART1, CRNKL1, KHDRBS1, RBMXL1, GPKOW, DDX3Y, TRA2A, SMU1, CELF5, NRIP2, PRPF19, MFSD11, LSM4, DDX21, ZMAT2, YBX3, ZNF326, DHX30, RBM42, DDX27, ELAVL1, HTATSF1, DNAJC8, RBMXL2, HSPA1A, CWC15, DDX41, MATR3, GEMIN5, NSRP1, WBP11, SMN1, SAP18, GPATCH1, HNRNPH3, RBM17, ZRSR2, ZMAT5, DHX9, FUS, PAXBP1, DHX15, HSPA5, SF3B2, DHX35, SNRNP25, SAP30BP, SF3B1, C1QBP, ALYREF, EIF4A3, HNRNPCL1, PRPF8, LSM8, GPATCH3, SNRPA1, PCBP3, ZNF830, SMNDC1, LSM6, SRSF9, CDK11A, RBM45, DDX6, HNRNPM, PRPF40A, PCBP4, HNRNPA0, NOSIP, NONO, MAGOH, KIN, RBMX, LSM3, RBM3, MTREX, EEF1A1, SUGP1, PRPF4, SNRPE, RALY, PHF5A, DDX39B, GPATCH8, TRA2B, MBNL1, SRRT, SNRPB, TIA1, QKI, PSIP1, FAM50B, DDX23, PPIL2, HNRNPLL, NOVA1, RBM22, SRSF7, PTBP2, LUC7L, USP39, BCAS1, ZCRB1, DDX19B, U2AF1L4, ELAVL4, RBM47, THOC1, RNF40, SYNCRIP, HNRNPA3, ILF2, SF3B6, DDX19A, SPEN, NCBP2, UBL5, ZC3H18, EIF3A, SF3A1, HNRNPU, RNF34, HNRNPK, RBM39, PQBP1, PPIL1, INTS6, SRPK1, ZCCHC10, IK, SNRNP70, CCNQ, TIAL1, PCBP2, ZFR, GRSF1, GEMIN2, CDC5L, PPP1R8, AQR, CDC40, SNURF, CPSF6, SRSF1, RACK1, NELFE, SNRPD2, TFIP11, ARGLU1, CD2BP2, INTS1, CIRBP, MOV10, INTS7, WDR83, ILF3, PPIL4, MSI2, MYEF2, HSPA8, HSPB1, SNRNP35, CCDC12, MFAP1, SRSF4, NCBP1, SRPK2, SREK1, FUBP1, LUC7L2, LSM7, TXNL4A, LSM1, SRSF10, INTS4, DDX39A, RBM10, PRPF3, SRSF5, YJU2B, BCAS2, VIRMA, SF1, RNF20, ZNF346, PPWD1, PRPF31, CLK4, WTAP, SRSF3, SNRPA, SF3B5, ZC3H4, SF3A2, NUDT21, PPIG, TRIM24, FRA10AC1, HNRNPR, THOC5

Column: Table6.DOCX-0-Gene
Caption: Click here for additional data file
Genes (14): MOV10, DHX36, INTS4, TFIP11, SSB, U2SURP, RBM8A, PRPF3, ZC3HAV1, PRMT5, HNRNPK, SNW1, HNRNPH1, RNF213

Column: Table6.DOCX-0-Gene_1
Caption: Click here for additional data file
Genes (15): RBM25, DDX23, CDK12, HNRNPR, ZCCHC8, DHX9, IGF2BP3, HNRNPU, DDX46, RBM45, HNRNPM, NONO, INTS3, NCBP1, ZNF207
